Paper: PMC12137356
Gene lists read by software from the paper's tables and supplementary files (Rummagene). Names were converted to human gene symbols, whatever the organism studied; row order is not kept.

Column: Table1.xlsx-Sheet1-Unnamed_1; Table3.xlsx-Sheet1-Supplementary_Table_3_-_Differential_Expression_Analysis_of_31_Genes_Across_Two_scRNA-seq_Cohorts
Genes (31): ADI1, ASS1, ATIC, DHFR, GART, GCSH, GLO1, GOT2, GPX4, GSTO1, GSTP1, HSD17B10, MTAP, MTHFD1, MTHFD2, MTHFD2L, MYC, NIT2, ODC1, PARK7, PCBD1, PSAT1, PTGES2, PYCR1, SHMT2, SLC3A2, SLC7A1, SLC7A5, SMS, SOD1, TYMS

Column: Table3.xlsx-Sheet1-Unnamed_7
Genes (27): ADI1, ASS1, ATIC, DHFR, GART, GCSH, GLO1, GOT2, GSTO1, GSTP1, HSD17B10, MTHFD1, MTHFD2, MTHFD2L, MYC, NIT2, ODC1, PARK7, PCBD1, PSAT1, PTGES2, PYCR1, SHMT2, SLC3A2, SLC7A1, SMS, TYMS
